Gene lists read by software from the paper's tables and supplementary files (Rummagene). Names were converted to human gene symbols, whatever the organism studied; row order is not kept.

Genes (5): FCSK, FUT8, GMDS, POFUT1, SLC35C1
Column: genes-16-00800.nxml-Table_1-Human_Gene

Paper: PMC12295658
